Gene lists read by software from the paper's tables and supplementary files (Rummagene). Names were converted to human gene symbols, whatever the organism studied; row order is not kept.

Genes (11): ANAPC1 ANAPC10 ANAPC11 ANAPC13 ANAPC4 ANAPC5 ANAPC7 CDC16 CDC26 CDK1 FZR1
Column: pone.0036488.s001.xls-Motifs_size_3-Unnamed_1
Caption: MIN network revealed an enrichment of biological topics related to mitosis and cell division (**Supporting information S1**)  Supporting tables with structure and annotation of analyzed networks. (XLS)  Click here for additional data file

Genes (15): ANAPC1 ANAPC11 ANAPC4 ANAPC5 ANAPC7 BUB1 CCNB1 CCNB2 CDC16 CDC20 CDC27 FZR1 MAD2L1 MAD2L2 PTTG1
Column: pone.0036488.s001.xls-Motifs_size_3-Unnamed_2

Genes (14): ANAPC1 ANAPC10 ANAPC11 ANAPC13 ANAPC4 ANAPC5 ANAPC7 CCNB1 CCNB2 CDC16 CDC26 CDC27 FZR1 PTTG1
Column: pone.0036488.s001.xls-Motifs_size_3-Unnamed_3

Genes (12): ANAPC1 ANAPC10 ANAPC11 ANAPC13 ANAPC4 ANAPC5 ANAPC7 CDC16 CDC26 CDK1 CDK7 FZR1
Column: pone.0036488.s001.xls-Motifs_size_4-Unnamed_1

Genes (22): ANAPC1 ANAPC11 ANAPC4 ANAPC5 ANAPC7 BUB1 CCNB1 CCNB2 CCNH CDC16 CDC20 CDC27 CDK1 GADD45G GJA1 GJD2 MAD2L1 MAD2L2 PKMYT1 PTTG1 WEE1 WEE2
Column: pone.0036488.s001.xls-Motifs_size_4-Unnamed_2

Genes (17): ANAPC1 ANAPC10 ANAPC11 ANAPC13 ANAPC4 ANAPC5 ANAPC7 BUB1 CCNB1 CCNB2 CDC16 CDC26 CDC27 FZR1 MAD2L1 MAD2L2 PTTG1
Column: pone.0036488.s001.xls-Motifs_size_4-Unnamed_3

Genes (20): ANAPC1 ANAPC10 ANAPC11 ANAPC13 ANAPC4 ANAPC5 ANAPC7 BUB1 CCNB1 CCNB2 CDC16 CDC20 CDC26 CDC27 FZR1 GADD45G MAD1L1 MAD2L1 MAD2L2 PTTG1
Column: pone.0036488.s001.xls-Motifs_size_4-Unnamed_4

Paper: PMC3342260
